Gene lists read by software from the paper's tables and supplementary files (Rummagene). Names were converted to human gene symbols, whatever the organism studied; row order is not kept.

Genes (16): GRIN2C GRIN2A NLGN3 DLG3 GRIA3 NLGN4Y GRIN3A GRIN2D NLGN4X GRIA2 NLGN2 GRIN2B GRIN3B DLG2 GRIA4 ADAM22
Column: ijms-23-04390.nxml--Gene
Caption: (encoded by DLG4), which is the prototypic and most abundant MAGUK in the PSD (**Table 1**)  List of genes and proteins reviewed in this studyDLG1PSD-93SAP102PSD-95KCNA1Kv1.2Kv1.3GRIN1GluN2AGluN2BGluN2CGluN2DGluN3AGluN3BGRIA1GluA2GluA3GluA4StargazinNLGN1NLGN2NLGN3NLGN4NLGN4YLGI1ADAM22

Paper: PMC9025546
